Paper: PMC12516613
Source: Rummagene, which extracts columns of genes from supplementary tables. Genes are given as human symbols even where the study used another organism, and not in the table's order.

Column: S1368980025100827sup001.docx-3-Search
Genes (15): PSMD1, RPS13, RPS15, RPS16, RPS17, RPS18, RPS19, RPS20, RPS21, RPS23, RPS24, RPS25, RPS26, RPS27, RPS5
